Paper: PMC13390290
Source: Rummagene, which extracts columns of genes from supplementary tables. Genes are given as human symbols even where the study used another organism, and not in the table's order.

Column: v1.xml-Table_1-Protein_Hub_human_gene_symbols
Genes (5): PRKCD, MAPK1, MAPK3, PRKCA, PRKACA
